Source: Rummagene, which extracts columns of genes from supplementary tables. Genes are given as human symbols even where the study used another organism, and not in the table's order.

Genes (5): TLR10, TLR3, TLR8, TLR9, TLR7
Column: ijms-24-09624.nxml--Activation_of_TLR
Caption: DNA integration [108]. The interaction between TLRs and HIV-1 infection has been summarized in **Table 1**  Interaction between TLRs and HIV-1 infectionTLR2, TLR4TLR3TLR3, TLR7, TLR8, TLR9TLR2 or TLR2/1 or TLR2/6 heterodimersTLR7TLR8TLR7, TLR8TLR9TLR10

Paper: PMC10253624
